Source: Rummagene, which extracts columns of genes from supplementary tables. Genes are given as human symbols even where the study used another organism, and not in the table's order.

Genes (13): ANXA1, ANXA10, ANXA11, ANXA13, ANXA2, ANXA3, ANXA4, ANXA5, ANXA6, ANXA7, ANXA8, ANXA8L1, ANXA9
Column: ol-18-06-6657.nxml--Symbol; ol-18-06-6657.nxml--ANXAs
Caption: P=0.0017 were significantly associated with improved OS in patients with stage III liver cancer (**Table IV**)  Association between ANXAs and the clinical stage of patients with liver cancerANXA1ANXA2ANXA3ANXA4ANXA5ANXA6ANXA7ANXA8ANXA8L1ANXA9ANXA10ANXA11ANXA13

Genes (10): ANXA10, ANXA11, ANXA13, ANXA3, ANXA4, ANXA6, ANXA7, ANXA8, ANXA8L1, ANXA9
Column: ol-18-06-6657.nxml--Synonyms

Genes (5): ANXA1, ANXA10, ANXA2, ANXA3, ANXA4
Column: ol-18-06-6657.nxml--ANXA

Paper: PMC6876331
